Gene lists read by software from the paper's tables and supplementary files (Rummagene). Names were converted to human gene symbols, whatever the organism studied; row order is not kept.

Genes (19): RPS5, RPS18, RPS21, RPS23, RPS25, FAU, RPS19, RPS15, RPS13, RPS17, PSMD1, RPS20, RPS26, RPS28, RPS27, RPS24, HTR1E, RPS29, RPS16
Column: 122_2015_2627_MOESM1_ESM.docx-7-Supplemental_Table_3_The_descriptions_of_the_110_BAC_pools_of_SusPtrit
Caption: Supplementary material 1 (DOCX 293 kb)

Paper: PMC4733143
